Paper: PMC12898465
Source: Rummagene, which extracts columns of genes from supplementary tables. Genes are given as human symbols even where the study used another organism, and not in the table's order.

Column: ijms-27-01577.nxml-Table_8-NiPor
Genes (5): ANKRD11, CD4, CD6, SLC25A5, CD27
